Paper: PMC7689652
Source: Rummagene, which extracts columns of genes from supplementary tables. Genes are given as human symbols even where the study used another organism, and not in the table's order.

Column: v1.xml-Table_2-gene
Genes (12): BHLHE40, CACNA2D3, CACNA2D4, CALN1, CC2D2B, HSH2D, JARID2, LRP1B, MCM10, MGAT3, PDIA5, RNF150

Column: v1.xml-Table_3-gene
Genes (5): CDH18, GALNT14, GSDME, MGMT, PTPRM
